Paper: PMC9886283 (part 129 of 238)
Gene lists read by software from the paper's tables and supplementary files (Rummagene). Names were converted to human gene symbols, whatever the organism studied; row order is not kept.

Column: Table1.XLSX-target_module_dn_symbol-Unnamed_85
Caption: Click here for additional data file
Genes (2418): A2M AAGAB AATF ABCA2 ABCE1 ABCF1 ABCF2 ABCF3 ABHD10 ABHD14A ABHD6 ABHD8 ABI3BP ABL1 ABTB2 ACACA ACADM ACADSB ACAN ACAT2 ACD ACKR3 ACOT11 ACOT7 ACOT9 ACP1 ACP5 ACP6 ACSF2 ACSL1 ACTL6B ACTN4 ACTR10 ACTR1B ACTR3 ACTR3B ACTR6 ACVR1 ADA2 ADAM10 ADAM30 ADAMDEC1 ADAMTS5 ADAMTS8 ADCY9 ADD1 ADD3 ADGRF5 ADGRG1 ADGRL2 ADGRL4 ADH5 ADI1 ADK ADM ADNP2 ADORA1 ADSL AEBP1 AFAP1 AFF1 AGFG1 AGRN AHSA1 AIDA AIF1 AIMP1 AIMP2 AJAP1 AK2 AKAP11 AKAP8 AKR1A1 AKR1B10 AKR7A2 AKT1 AKT3 ALDH18A1 ALDH3A1 ALDH3A2 ALDH5A1 ALDH7A1 ALDOA ALDOB ALG6 ALOXE3 AMBRA1 AMD1 AMMECR1 AMOT AMOTL2 AMPD1 AMPD2 AMPH AMZ2 ANAPC15 ANAPC5 ANGPT2 ANGPTL2 ANGPTL7 ANKH ANKRD27 ANKRD36 ANKZF1 ANO2 ANO3 ANP32B ANTKMT ANXA1 ANXA11 ANXA2 ANXA7 ANXA9 AP2S1 AP3B2 AP4M1 AP4S1 AP5M1 APBB3 APEX1 API5 APIP APLP2 APOBR APOL3 APOO APP APPL1 APPL2 APRT AQP7 ARAF ARAP3 ARF3 ARF5 ARF6 ARFGEF1 ARFIP2 ARG2 ARGLU1 ARHGAP19 ARHGAP25 ARHGAP26 ARHGAP32 ARHGAP44 ARHGEF16 ARHGEF17 ARHGEF2 ARHGEF4 ARID1A ARID4B ARID5A ARL1 ARL15 ARL4C ARL6IP4 ARL6IP5 ARMC8 ARMCX1 ARNT ARNT2 ARPC1A ARPC1B ARPC2 ARPC4 ARPC5 ARPC5L ARPP19 ASB9 ASCC3 ASH2L ASIC3 ASL ASPSCR1 ASTN2 ATAD2 ATAT1 ATF1 ATF6 ATG13 ATG4B ATM ATN1 ATP10A ATP10B ATP13A1 ATP1A2 ATP1B1 ATP2C1 ATP5F1A ATP5F1C ATP5F1D ATP5F1E ATP5IF1 ATP5MC1 ATP5MC2 ATP5MC3 ATP5MF ATP5MJ ATP6AP1 ATP6V0B ATP6V0E1 ATP6V1A ATP6V1D ATPAF2 ATXN10 AURKA AVL9 AVPI1 AVPR1A B2M B3GALT4 B3GNT2 B4GALT2 B4GALT3 B4GAT1 BAAT BAD BAG1 BAG3 BAG5 BAK1 BANF1 BARD1 BATF BAZ1A BBC3 BBLN BBS4 BCAM BCL2 BCL3 BCL9 BCLAF1 BEGAIN BEND5 BET1 BET1L BHLHE40 BICDL1 BID BIN2 BIN3 BLCAP BLMH BLVRB BLZF1 BMAL1 BMAL2 BMP5 BMPR2 BNC1 BNIP3L BOP1 BRD1 BRD3 BRD3OS BRD7 BRD8 BRINP1 BRSK2 BRWD1 BTBD1 BTBD8 BTG1 BTG3 BTN3A2 BTN3A3 BUB1 BUB1B BUB3 BUD31 BZW1 C10orf95 C11orf58 C11orf68 C14orf93 C19orf53 C1GALT1C1 C1QBP C2 C2CD2 C2CD3 C2CD5 CA11 CA9 CABYR CACNA1A CACNA1C CACNA1D CACNA1I CACNG2 CACNG4 CAD CALCRL CALU CALY CAMK1G CAMK2A CAMK4 CAMSAP2 CAMTA2 CANT1 CAPN2 CAPN6 CAPNS1 CARM1 CARS1 CASP1 CASQ1 CASS4 CAST CAT CAV1 CBLB CBLN1 CBR1 CBX3 CBX5 CCDC85B CCDC86 CCIN CCL16 CCL19 CCN1 CCNA2 CCNB1 CCNB1IP1 CCNB2 CCND1 CCND3 CCNE2 CCNF CCNH CCPG1 CCRL2 CCT3 CCT4 CCT5 CCT8 CD151 CD1E CD200 CD247 CD2AP CD2BP2 CD300C CD3D CD3E CD40 CD48 CD5 CD53 CD68 CD7 CD74 CD86 CDADC1 CDC123 CDC14A CDC20 CDC23 CDC25A CDC25B CDC25C CDC34 CDC42BPA CDC42BPB CDC42EP4 CDC42SE1 CDC45 CDC6 CDC7 CDCA3 CDH13 CDH15 CDH8 CDK1 CDK11A CDK2AP2 CDK4 CDK5RAP2 CDK7 CDKL2 CDKL3 CDKN1A CDKN2AIP CDV3 CEACAM1 CEBPB CEBPG CELF1 CELSR3 CEMIP2 CENPF CENPM CENPN CEP112 CEP162 CEP164 CEP170B CEP295 CEP55 CEP97 CERK CES2 CHAD CHAF1A CHAF1B CHCHD2 CHCHD3 CHD7 CHEK2 CHERP CHGA CHKA CHKB CHM CHMP4A CHMP6 CHN1 CHP2 CHPF CHST12 CHSY1 CHTOP CIAPIN1 CIRBP CIRSR CKAP5 CKS1B CKS2 CLCA2 CLCN6 CLDND1 CLEC2D CLEC5A CLIC4 CLINT1 CLN3 CLN8 CLSTN1 CLTA CLTC CLTCL1 CMAS CMC2 CNDP2 CNIH1 CNKSR1 CNN1 CNOT7 CNOT8 CNP CNR2 COA1 COASY COG2 COG4 COIL COL3A1 COL4A4 COL6A1 COL6A2 COL9A1 COLEC12 COLQ COMMD3 COMMD4 COPB1 COPB2 COPG1 COPS3 COPS6 COPZ1 COQ10B COQ2 COQ3 COX15 COX16 COX17 COX6A1 COX6C COX7C CPD CPNE3 CPSF1 CPSF6 CPT2 CPTP CR2 CRABP2 CREBL2 CRHR1 CRKL CROCC CRTAP CRYBG2 CRYBG3 CRYM CRYZ CRYZL1 CSDC2 CSE1L CSF2RB CSK CSNK1A1 CSNK1D CSRP1 CSTF1 CSTF2 CSTF2T CTF1 CTNNAL1 CTNND1 CTNS CTSC CTSO CTSS CTSW CUEDC1 CUL1 CUL9 CXCL10 CXCR3 CXCR6 CYB5A CYB5R4 CYBA CYCS CYFIP1 CYP19A1 CYP7A1 DAAM2 DAB2 DAG1 DAPK3 DAPP1 DARS1 DARS2 DBF4 DBT DCAF15 DCBLD2 DCLK2 DCTD DCUN1D4 DDAH1 DDB1 DDOST DDR1 DDT DDX1 DDX24 DDX25 DDX39A DDX42 DDX43 DDX46 DDX50 DDX54 DDX60 DECR2 DENND1B DENND2A DENR DEPDC5 DEPP1 DESI1 DESI2 DFFA DGCR2 DGCR8 DGKI DGKQ DGLUCY DGUOK DHCR7 DHFR DHRS3 DHRS7 DHX15 DHX40 DHX57 DHX8 DIDO1 DIO1 DIPK1A DIPK2B DKK2 DLAT DLD DLG5 DLGAP1 DLGAP5 DLST DLX5 DMPK DNAAF11 DNAAF5 DNAH7 DNAJA1 DNAJA3 DNAJB12 DNAJB14 DNAJB5 DNAJC11 DNAJC13 DNAJC17 DNAJC2 DNAJC4 DNALI1 DNM1 DNM1L DNMT1 DNMT3A DNPEP DNPH1 DNTTIP2 DOCK1 DOCK2 DOCK3 DOLK DONSON DOP1A DPF1 DPF2 DPH2 DPH5 DPP6 DPY19L4 DSCC1 DTX3 DUSP11 DUSP12 DUSP3 DYM DYNLT3 DYRK1B DZANK1 E2F3 EBP ECHS1 ECI2 ECPAS EDF1 EDN1 EEF1D EEF2 EEIG1 EFCAB11 EFEMP2 EFHC1 EFHD1 EFNB3 EGR2 EHMT2 EIF2B2 EIF2S1 EIF2S2 EIF3K EIF4A2 EIF4A3 EIF4EBP1 EIF4ENIF1 EIF5 EIF5A EIF5A2 EIPR1 ELAC2 ELAVL1 ELAVL4 ELF2 ELF3 ELOVL4 ELSPBP1 EMC6 EMCN EMILIN1 EML3 EML4 ENPEP ENPP2 ENSA ENTREP1 ENTREP3 EPHA1 EPHA4 EPHB6 EPN3 EPS8L1 ERAP1 ERBB2 ERC1 ERCC2 ERCC8 ERMAP ERMP1 ERN1 ERO1A ESM1 ETFB EXOC3 EXOSC9 EXPH5 EXT1 EYA3 EZH2 F3 FABP5 FADS1 FAH FAHD2A FAM107A FAM111A FAM131A FAM149B1 FAM163A FAM168B FAM8A1 FANCA FANCG FARP1 FARS2 FASTK FASTKD1 FASTKD3 FASTKD4 FAU FBL FBN1 FBXL15 FBXO2 FBXO21 FBXW2 FCER1A FCHSD2 FDPS FEN1 FER FERMT1 FFAR3 FGD1 FGD2 FGFR2 FIS1 FKBP3 FLAD1 FLOT2 FLRT3 FMNL1 FMO2 FOLR3 FOXC2 FOXD2 FOXF2 FOXJ3 FOXM1 FPGS FPR1 FPR3 FRMPD4 FSCN1 FST FSTL1 FTL FUT1 FXN FXR2 FZD10 FZD5 G3BP1 G6PD GAA GABRA4 GABRB1 GADD45GIP1 GAGE1 GAL3ST4 GALNS GAR1 GART GAS7 GATA4 GATD3 GBX2 GCK GCKR GCNT1 GCNT3 GDAP1L1 GDF15 GDPD3 GEMIN2 GEMIN6 GET1 GFER GFPT1 GFUS GGCT GGH GGNBP2 GID4 GINS1 GINS3 GJA1 GJA5 GLB1 GLB1L GLRX3 GLRX5 GLS GLT8D1 GLT8D2 GLTP GLYAT GMDS GMPPA GNA14 GNAI2 GNAS GNB1 GNE GNG13 GNG5 GNL3 GNLY GNRH1 GOLT1B GOSR2 GPAA1 GPATCH2 GPATCH2L GPHN GPN1 GPN3 GPR132 GPR135 GPR161 GPR183 GPR3 GPR37L1 GPR39 GPR63 GPRIN2 GPX1 GPX4 GPX7 GRAP GRAP2 GRB7 GRIA3 GRIK4 GRIK5 GRM1 GRPEL1 GRSF1 GRTP1 GRWD1 GSK3B GSN GSTA3 GSTK1 GSTP1 GTF2A2 GTF2H5 GTF2IRD1 GTF3A GTPBP8 GTSE1 GUCY1B1 GUF1 GYG1 GYS1 H2AC6 H2AZ1 HACD3 HADHA HAGH HAUS3 HAUS4 HAUS6 HBP1 HDAC11 HDAC2 HDAC7 HDDC2 HDGFL3 HEMK2 HERC5 HES2 HIF3A HINFP HIPK2 HK1 HLA-A HLA-C HLA-DMA HLA-DQA1 HLA-DQB2 HLA-F HLX HMG20B HMGB2 HMGCL HMGXB3 HMMR HNRNPA2B1 HNRNPC HNRNPD HNRNPDL HNRNPF HNRNPH3 HNRNPM HNRNPR HNRNPU HNRNPUL1 HOMER1 HOMER3 HOXA10 HOXB2 HOXB9 HOXC5 HP1BP3 HPS1 HPS6 HRH3 HSBP1 HSD17B10 HSD17B11 HSD17B3 HSF1 HSF2 HSF4 HSP90AA1 HSPA4 HSPA8 HSPB1 HSPB3 HSPB6 HSPB8 HTN3 HYAL3 HYI HYOU1 IARS2 ICAM3 ICAM5 ICE1 IDH1 IDH3B IDI1 IDUA IFI27 IFITM3 IFNAR1 IFRD2 IFT140 IFT25 IFT52 IFT57 IFT70A IGF1R IGF2BP3 IGFBP4 IGSF6 IKZF3 IL10RA IL15RA IL17RC IL18R1 IL22RA1 IL2RB ILK IMP3 IMPA1 IMPA2 IMPACT IMPDH2 INA INO80B INPP1 INPP5A INPP5E INPP5K INSIG1 INSIG2 INTS12 INTS3 IPO13 IQCE IQSEC3 IST1 ITCH ITFG1 ITGA2 ITGA3 ITGA4 ITGAE ITGB1 ITGB3BP ITGB5 ITPKB ITPR2 ITPR3 IVNS1ABP JADE1 JADE2 JADE3 JAG2 JARID2 JMJD6 JOSD1 JPH2 JRKL KALRN KAT2B KAT5 KAZN KCMF1 KCNC4 KCNG1 KCNH6 KCNIP2 KCNJ3 KCNK15 KCNK7 KCNMB4 KCNQ2 KCNS3 KCNV1 KCTD12 KCTD17 KCTD20 KCTD7 KDELR2 KDELR3 KDM1A KDM2A KDM4C KDM6B KDM7A KDR KEAP1 KHDRBS1 KHDRBS2 KIAA0513 KIDINS220 KIF15 KIF18B KIF20A KIF20B KIF22 KIF3C KIF4A KIF5A KIFBP KIFC3 KIRREL1 KL KLF8 KLHDC2 KLHDC4 KLHL12 KLHL18 KLHL22 KLHL4 KLK11 KLRD1 KLRG1 KNL1 KPNA2 KPNA4 KRT10 KRT18 KRT23 KRT32 KRT6A KRT6B L3MBTL1 LACTB2 LAG3 LAIR1 LAMA2 LAMC1 LAMP1 LAMP2 LAP3 LARP4 LBR LCMT1 LCMT2 LDB2 LDHB LDLR LFNG LGALS1 LGALS9 LGALSL LGI1 LGMN LILRB1 LILRB2 LIMS1 LIPA LMBRD1 LMNB1 LMNB2 LPGAT1 LPIN2 LPP LRBA LRIG2 LRP10 LRP12 LRRC14 LRRC2 LRRC41 LRRC59 LRRC8B LRRTM4 LSM14A LSM2 LSM4 LSM5 LSM7 LTA4H LTB LTBP3 LUZP2 LYPLA1 LYPLA2 LYRM1 MACF1 MAD2L1 MAGOH MAK16 MALT1 MAML1 MAN1A2 MAN1B1 MAN2B1 MAP1S MAP2K2 MAP2K7 MAP3K10 MAP3K6 MAP3K7CL MAP4K3 MAP9 MAPK10 MAPK1IP1L MAPK3 MAPK8IP2 MAPK9 MAPKBP1 MARCKS MARCKSL1 MARK3 MAST2 MAST3 MAU2 MAVS MBIP MBNL1 MBOAT2 MBTD1 MBTPS1 MC4R MCAT MCF2 MCM10 MCM2 MCM3 MCM6 MCOLN3 MCUR1 MDH1 ME1 MEAK7 MED1 MED13L MED15 MED21 MED8 MEIS1 MEIS2 MEN1 MEOX1 MEOX2 METAP2 METTL17 METTL18 METTL4 METTL8 MFHAS1 MFN2 MFNG MGAT3 MGAT4B MGST2 MICAL3 MICB MID2 MIF MILR1 MINDY1 MKI67 MKNK1 MKRN2 MLEC MLF1 MLX MMP19 MMP24 MMP27 MMP28 MMP3 MMP9 MMRN2 MMS19 MMUT MNS1 MNX1 MOCS1 MOG MON1B MORF4L1 MPC2 MPHOSPH6 MPI MPRIP MPZL1 MPZL2 MRFAP1L1 MRM3 MRPL12 MRPL15 MRPL16 MRPL17 MRPL22 MRPL23 MRPL3 MRPL39 MRPL40 MRPL42 MRPL46 MRPL58 MRPL9 MRPS16 MRPS2 MRPS30 MRPS34 MRPS35 MRPS7 MSL1 MSMO1 MSR1 MSRB1 MSRB2 MT2A MTERF3 MTERF4 MTF2 MTFR1 MTG1 MTHFD1 MTHFD2 MTIF2 MTMR3 MTMR4 MTPAP MTREX MXRA5 MXRA7 MYC MYCBP MYG1 MYH14 MYH7B MYL12B MYO10 MYO16 MZT2A N4BP2L1 NAAA NABP2 NACA NACAD NAE1 NAGPA NAP1L1 NAP1L4 NASP NBN NCAPD2 NCAPG NCAPG2 NCF2 NCF4 NCK2 NCOA4 NCR3 NDC1 NDC80 NDRG1 NDRG2 NDRG4 NDUFA3 NDUFAF3 NDUFB1 NDUFB11 NDUFB2 NDUFB3 NDUFC1 NDUFS6 NDUFS8 NEB NECAP1 NEK11 NENF NET1 NEUROD2 NF1 NF2 NFATC4 NFE2L1 NFE2L2 NFIB NFIX NFKBIA NFU1 NHERF1 NHLH1 NIF3L1 NINJ2 NINL NIP7 NIPA2 NIPSNAP1 NIT1 NLGN1 NME3 NMI NMU NOCT NOD2 NOL12 NOL6 NOL8 NOL9 NOLC1 NOP2 NOP56 NOSIP NOVA1 NOVA2 NOX4 NPDC1 NPEPL1 NPLOC4 NPM1 NPR1 NPY NPY1R NR2F2 NR2F6 NR5A2 NRAS NRBF2 NRDC NRDE2 NRG1 NRIP3 NRSN2 NSA2 NSD2 NSF NSMF NSUN3 NSUN5 NT5DC2 NT5E NTAQ1 NTHL1 NUBP2 NUCKS1 NUCLEOLIN NUDCD3 NUDT15 NUP155 NUP188 NUP205 NUP37 NUP43 NUP54 NUP62 NUP85 NUP88 NUP98 NVL NXN NXPH4 OAT OGDH OGDHL OGFRL1 OLAH OLFML3 OMG OPA3 OPCML OPRL1 OR10H3 OR12D3 ORC2 ORC3 ORC5 ORC6 ORMDL2 OSBP2 OSBPL10 OSBPL9 OSGEPL1 OXA1L OXTR P2RX1 P2RY1 P2RY14 P3H1 P3H3 P3H4 P4HA1 PAAF1 PACC1 PACS1 PAFAH1B1 PAFAH1B3 PAICS PAIP2B PAK5 PALM PAM PAMR1 PAOX PAPSS2 PARL PARM1 PARP1 PARP11 PARP2 PARPBP PASK PATZ1 PAXBP1 PBX1 PBXIP1 PCBD1 PCBP4 PCCB PCDH12 PCDHA9 PCDHB12 PCDHB3 PCDHB6 PCDHGC3 PCF11 PCGF2 PCGF3 PCK1 PCK2 PCLAF PCM1 PCMT1 PCNA PCNX1 PDCD1LG2 PDCD5 PDE3A PDE4D PDE5A PDE8A PDHX PDIA5 PDIA6 PDK3 PDLIM2 PDLIM4 PDPR PEBP1 PEG10 PELI2 PEMT PEX10 PEX5L PFAS PFDN5 PFKFB1 PFKM PFN1 PGAM1 PGAP3 PGD PGGHG PGK1 PGLS PGLYRP4 PGM1 PGP PGRMC1 PHB1 PHC2 PHF20 PHF21A PHF24 PHF8 PHGDH PHKG1 PHLDA2 PHLDA3 PIBF1 PIEZO2 PIGC PIGF PIGP PIK3C2B PIK3R5 PILRA PIP4K2B PITRM1 PJA2 PKMYT1 PKP2 PLA2G15 PLA2G2A PLA2G4A PLA2G6 PLAU PLCL1 PLEK PLEKHA6 PLEKHM1 PLGRKT PLIN2 PLOD3 PLPPR4 PLSCR1 PLXNA1 PMF1 PML PMM2 PMP22 PMS1 PNISR PNKP PNOC PNP POGZ POLA2 POLD1 POLDIP2 POLE POLQ POLR1E POLR2A POLR2C POLR2D POLR2F POLR2G POLR2I POLR2L POLR3D POLR3K POP1 POP4 POP5 POP7 POPDC3 PPARD PPAT PPFIBP1 PPIA PPIH PPP1CC PPP1R12A PPP1R13L PPP1R26 PPP1R8 PPP2R2A PPP2R3A PPP2R3C PPP2R5A PPP2R5C PPP2R5E PPP3CA PPP4R1 PPP6R3 PRAF2 PRAMEF10 PRC1 PRDM10 PRDX1 PRDX2 PRDX3 PRDX4 PRIM1 PRKACA PRKAR1B PRKCSH PRKCZ PRKG1 PRMT1 PRNP PROCR PRORP PROS1 PROZ PRPF18 PRPF39 PRPF4 PRPS2 PRPSAP2 PRR7 PRSS16 PRSS53 PRUNE1 PRUNE2 PSD PSIP1 PSKH1 PSMA3 PSMA4 PSMA5 PSMA7 PSMB3 PSMB4 PSMB5 PSMB8 PSMB9 PSMC1 PSMC3IP PSMC6 PSMD10 PSMD12 PSMD13 PSMD2 PSMD3 PSMD6 PSMD9 PSME2 PSME3IP1 PSME4 PSMG1 PTAFR PTBP1 PTER PTGES PTK2B PTK7 PTMA PTP4A2 PTP4A3 PTPN12 PTPN3 PTPRA PTPRF PTPRH PTPRK PTPRM PTPRN PTRH2 PTTG1 PUF60 PURA PUS1 PUS7L PVR PXMP2 PYCR1 QDPR QPRT R3HCC1 RAB11A RAB11B RAB15 RAB1A RAB1B RAB21 RAB33B RAB3B RAB4B RAB5IF RABAC1 RAC1 RAC3 RACGAP1 RAD23A RAD51 RAD51AP1 RAD52 RAD9A RALGPS1 RALYL RAN RANBP17 RANBP9 RAP2B RAPGEF2 RAPGEF4 RAPGEFL1 RAPSN RASGRP3 RASL12 RASSF8 RBBP4 RBFA RBKS RBM14 RBM15 RBM15B RBM28 RBM34 RBM39 RBM41 RBM42 RBM6 RBM8A RCBTB2 RCC1 RCC1L RCHY1 RDH11 RECQL5 REEP2 REEP4 REV1 RFC4 RFK RFNG RFTN1 RFX5 RGCC RGL2 RGS14 RGS9 RHBDD3 RHBDF2 RHBDL1 RHCE RHEB RIMS2 RIN3 RIPK1 RMI1 RNASE6 RNASEH1 RNASEH2A RNASEL RND2 RND3 RNF10 RNF121 RNF122 RNF14 RNF19A RNF208 RNF4 RNF5 RNGTT RNPS1 ROBO1 ROM1 RPA2 RPGRIP1L RPH3AL RPIA RPL10A RPL11 RPL12 RPL14 RPL17 RPL18 RPL24 RPL27 RPL30 RPL31 RPL35 RPL35A RPL36 RPL36AL RPL37A RPL41 RPL6 RPL7A RPN1 RPS14 RPS15A RPS19 RPS2 RPS20 RPS23 RPS24 RPS3 RPS3A RPS4Y1 RPS6KA1 RPS6KA3 RPS6KB1 RPS6KB2 RRAGA RREB1 RRM1 RRP1B RRP9 RSPH14 RSRP1 RTF2 RTN2 RTRAF RUNX2 RUVBL2 RWDD1 RXYLT1 S100A10 S100A6 S100PBP S1PR1 SAC3D1 SACM1L SACS SAMD14 SAMD4B SAMM50 SAR1A SAR1B SARAF SART3 SC5D SCAF8 SCAMP2 SCAMP4 SCAND1 SCARB1 SCARB2 SCARF1 SCCPDH SCD SCG2 SCGB1D2 SCLY SCMH1 SCML2 SCN3B SCN8A SCNM1 SCNN1D SCP2 SCRG1 SDAD1 SDC1 SDF4 SDHB SEC22A SEC23A SEC24C SEC31B SEC61A1 SECISBP2L SEH1L SELE SELENBP1 SELENOW SEMA3C SEMA4F SEMA4G SENP3 SERPINB6 SERPINE2 SET SETD2 SETD5 SETD6 SF1 SF3A1 SF3B2 SF3B3 SF3B5 SFXN1 SGCD SGSM2 SH2B3 SH2D2A SH3BP2 SH3BP4 SH3GLB1 SHB SHCBP1 SHLD2 SIAH2 SIGLEC7 SIGLEC8 SIGLEC9 SIGMAR1 SIPA1L3 SIVA1 SKIC2 SKIC8 SLC10A3 SLC13A3 SLC15A1 SLC16A10 SLC19A2 SLC1A3 SLC1A5 SLC22A5 SLC23A2 SLC25A1 SLC25A10 SLC25A13 SLC25A15 SLC25A37 SLC25A46 SLC25A6 SLC28A3 SLC2A1 SLC35B1 SLC35F2 SLC35G2 SLC37A4 SLC38A10 SLC39A6 SLC48A1 SLC4A2 SLC4A4 SLC4A8 SLC52A2 SLC6A12 SLC6A15 SLC6A16 SLC7A1 SLC7A10 SLC7A11 SLC7A7 SLC8B1 SLC9A7 SLCO2B1 SLIRP SLIT3 SMAD2 SMAGP SMARCA4 SMARCC1 SMARCD2 SMARCE1 SMC3 SMC4 SMIM7 SMIM8 SMOX SMS SMU1 SNAPC1 SNCB SNF8 SNRPA SNRPC SNRPD1 SNRPD3 SNRPE SNRPF SNRPN SNUPN SNW1 SNX17 SNX6 SOCS5 SOWAHC SOX18 SOX3 SOX4 SOX5 SPAG5 SPAG7 SPAG9 SPARCL1 SPATA20 SPATA2L SPATA7 SPDL1 SPIN1 SPINT1 SPINT2 SPOCK3 SPR SPRING1 SPTAN1 SPTSSA SQLE SQSTM1 SREK1IP1 SRGAP3 SRM SRPK3 SRPRB SRPX SRRD SRRM1 SRSF3 SSB SSBP1 SSNA1 SSPN SSR1 ST14 ST3GAL5 ST8SIA3 STAMBP STAP2 STARD5 STAT3 STAT4 STC1 STEAP3 STK17B STK25 STK38L STK39 STK4 STMN1 STMN2 STMN3 STN1 STOM STUB1 STX10 STX16 STYK1 SUCLG2 SULT2B1 SUMO1 SUMO3 SUPT16H SUPT4H1 SUPT7L SUPV3L1 SURF1 SURF2 SUV39H1 SUZ12 SYMPK SYN1 SYNCRIP SYNGR3 SYP SZT2 TAB2 TACC3 TACO1 TAF10 TAF13 TAF4 TAF5L TAF6 TAF9B TAGLN2 TAGLN3 TALDO1 TARBP2 TATDN2 TAX1BP3 TBC1D1 TBC1D10B TBC1D12 TBC1D16 TBCB TBKBP1 TBP TBPL1 TBX21 TCEAL4 TCERG1 TCN1 TCP1 TCTA TDG TECR TELO2 TENT4A TESK1 TET3 TEX30 TFAM TFAP2A TFAP2C TFB2M TFE3 TFF3 TFG TFIP11 TFPI2 TGFA TGFB3 TGFBR2 TGM2 TGS1 THAP3 THAP4 THBS1 THBS3 THNSL1 THOC6 THOC7 THYN1 TIE1 TIMM13 TIMM23 TIMM9 TIMP2 TINAGL1 TINF2 TJAP1 TJP1 TJP2 TJP3 TLCD3A TLN2 TLR6 TM4SF5 TM6SF1 TM9SF2 TM9SF3 TMBIM1 TMBIM4 TMC6 TMCO1 TMED1 TMED10 TMED2 TMED3 TMEM100 TMEM106C TMEM109 TMEM121 TMEM140 TMEM144 TMEM176B TMEM185B TMEM222 TMEM243 TMEM248 TMEM258 TMEM259 TMEM35A TMEM39B TMEM40 TMEM50A TMEM50B TMEM51 TMEM59 TMEM59L TMEM94 TMEM97 TMOD2 TMPRSS4 TMX1 TMX2 TNC TNF TNFRSF12A TNFRSF17 TNFRSF1A TNFRSF21 TNIP1 TNN TNNI3 TNPO1 TNS3 TNS4 TOLLIP TOM1L2 TOMM34 TOMM70 TOP6BL TOR1AIP1 TOX3 TP53I11 TP63 TP73 TPM1 TPP1 TPPP TPRKB TPX2 TRABD TRAF1 TRAF5 TRAIP TRAK2 TRAP1 TRAPPC10 TRAPPC12 TRAPPC13 TRAPPC2L TRAPPC3 TRAPPC9 TREX2 TRHDE TRIB3 TRIM14 TRIM25 TRIM27 TRIM28 TRIM45 TRIP12 TRIP13 TRIT1 TROAP TRPC1 TRPC6 TRPM1 TRPM4 TSEN2 TSHZ2 TSLIG2 TSLIG3A TSPAN14 TSPAN3 TSPAN4 TSPAN6 TSPO TSR3 TTBK2 TTC19 TTC31 TTC33 TUBA1A TUBA1B TUBA4B TUBB TUBB3 TUBB4A TUBB4B TUBB6 TUBG1 TULP3 TXNDC9 TXNRD1 TXNRD2 TYK2 TYMS TYRP1 UBE2A UBE2C UBE2D4 UBE2E1 UBE2I UBE2L6 UBE2M UBE2S UBE2W UBE2Z UBE3B UBE3C UBFD1 UBL3 UBL4A UBR2 UCHL1 UCHL3 UCK2 UCP2 UFM1 ULBP2 UNC13B UNC5C UQCR10 UQCRC2 UQCRFS1 UQCRQ URM1 USF2 USH1C USO1 USP1 USP14 USP20 USP21 USP33 USP36 USP7 USP9X UTP11 UTP3 UVRAG VAC14 VAPA VAT1 VAV2 VCL VCP VDAC1 VDAC2 VDAC3 VEGFB VEGFD VGF VGLL4 VIPAS39 VKORC1 VPS13A VPS13B VPS16 VPS52 VPS8 VRK1 VTN VWA5A VWA8 WAC WAPL WASHC3 WASHC4 WBP11 WBP1L WBP2 WDR12 WDR19 WDR25 WDR43 WDR46 WDR47 WDR59 WDR74 WDTC1 WFDC2 WHR1 WIPF1 WIPF2 WNK1 WNT4 WRAP53 WSB1 WTAP WWC1 WWP2 XBP1 XCL1 XPA XPO1 XPO7 XPOT XRCC4 XRCC5 XYLT2 YARS1 YIF1A YKT6 YLPM1 YME1L1 YPEL5 YRDC YTHDF2 ZBED8 ZBTB1 ZBTB33 ZBTB7B ZC2HC1C ZC3H4 ZC4H2 ZCCHC24 ZCWPW1 ZDHHC17 ZDHHC6 ZEB1 ZFP36 ZFP36L1 ZFP37 ZFP64 ZFP69B ZFR2 ZKSCAN4 ZMIZ2 ZMYM1 ZMYM3 ZNF117 ZNF133 ZNF135 ZNF175 ZNF184 ZNF195 ZNF200 ZNF217 ZNF219 ZNF224 ZNF235 ZNF250 ZNF274 ZNF280D ZNF302 ZNF34 ZNF343 ZNF395 ZNF444 ZNF467 ZNF510 ZNF557 ZNF562 ZNF609 ZNF623 ZNF638 ZNF652 ZNF669 ZNF74 ZNF79 ZNF821 ZNHIT3 ZSWIM8 ZWINT
